Paper: PMC4396815
Gene lists read by software from the paper's tables and supplementary files (Rummagene). Names were converted to human gene symbols, whatever the organism studied; row order is not kept.

Column: 12943_2015_351_MOESM3_ESM.xlsx-Sheet1-Gene_Symbol
Genes (228): IL36A, PAG1, CELF3, TCIM, SP100, LURAP1L, PIK3CD, SH3GL3, PAX3, MYBL1, BBC3, TBC1D23, MAPKBP1, MAPK7, TSC22D3, CLEC2B, JDP2, MAP1LC3B, PPBP, ADORA2A, BCL6, SIRPB2, SERPINE2, CBL, COQ10B, IGF2, ERN1, ANTXR2, ICAM1, IL36G, HEY1, RASSF3, PPIF, AGO4, BACH1, P3H3, TNFRSF9, SLC28A3, PDE8A, CSF1, NFKB2, CDKN2B, SIAH2, CAMTA1, RGCC, DUSP8, NCOA7, STYK1, BCL2A1, SQSTM1, GCH1, VNN1, SAT1, DUSP5, SLCO1B1, IRAK2, HBEGF, SAA4, TGFBR1, MAFF, TRIB3, TMF1, ZC3H12C, KCNK1, EFNA1, MTHFS, PIK3AP1, FRZB, LTB, LONRF1, CHMP4C, TNNT2, FRMD6, GAD1, MARCKS, TNFSF15, ITGAM, RPS6KA5, KLF4, BLOC1S6, ARFGAP3, GCLC, CREB5, N4BP3, NR4A2, RNF11, GPATCH2L, DIAPH2, COXFA4L3, ELL2, ATF3, LIMS3, SPAG9, ZBTB20, IL17C, SCNN1G, RASSF6, DAW1, NAMPT, ABTB1, IL4I1, HBE1, GLRX, NAV3, HLA-F, ACSL4, EID3, MAFK, UBE2Q2, KRTAP5-1, SORBS1, GOLGA7B, IL32, TRAF1, NLRP3, DAPP1, CHAC1, MMP13, KCNC4, DDIT3, TPT1, CARD19, SERPINA1, PRDM1, ST8SIA5, PML, MEF2A, ICAM5, OLR1, TNIP1, RND1, AKR1C2, ACOT9, OGFRL1, PHEX, KIF21B, MT1X, FMNL2, FOXD1, CCL5, BNIP2, QKI, TJP2, PLAU, RELT, SEC14L2, ARG2, HLA-A, HMOX1, TXNRD1, IRF6, MT1G, TP53BP2, MAP4K4, PMAIP1, JUN, STK10, RAB9A, BIK, SLFN5, UBASH3B, SQOR, GARRE1, AGPAT4, ARHGEF39, STC2, DNAJB2, AKR1C1, SERPINB8, USP53, SLC22A15, FAM107B, PLAUR, AKR1C3, FYN, CDCP1, SOD2, TNFAIP6, IL1RAP, OSGIN1, FGFR1, COL6A2, PTCHD1, ZNF318, NUP58, GAB2, TPD52, PLAT, RPE65, PTPRH, SEC24A, SYT7, GNA13, TUBB2A, TSC1, ZFAND2A, IL23A, ABI1, ATXN1, ABTB2, TNF, CD83, ARHGAP26, RASGEF1B, GOLGA8F, CLEC4E, SNX10, BSPRY, SACK1F, LAMB3, GEM, CXCL5, ANXA3, LRRC49, MSANTD3, ADAMTS9, KCNMB3, ISG20, GCLM, NFKBIA, IL1A, RAB5B, ZBTB43, PI3, SIRPB1, NFKB1, MGLL, NEURL3

Column: 12943_2015_351_MOESM1_ESM.xlsx-Sheet1-Unnamed_1
Genes (121): GDF15, HNF4A, TRIM73, FANCB, POU4F3, RIPOR3, GCM2, AGBL3, C11orf86, IL18RAP, FLCN, AGR3, FAM90A7, TNFRSF19, PCK1, SASH1, PTCHD1, CNTN3, SLC23A3, CD226, CILK1, SMCO3, LDLR, AR, PARP6, SIGLEC1, TXK, SERPIND1, TNS1, NKAPL, CCDC141, ACBD4, LRATD2, KCNMA1, EPB41L4A, DNAH5, MAK, ZNF541, ACSBG1, DYRK1A, LPIN1, HLA-DQB1, HOPX, RHO, ATP9A, TNNT2, WDR17, COL13A1, BCAN, LPAR3, UNC45B, FGF8, GARIN1B, CCT8, COLEC11, GAPDHS, OSM, ADIG, CYP4Z1, GNAS, THRSP, SPINK1, CYYR1, NGLY1, RNASE8, ZC3H12D, CIITA, KIT, HTRA3, VASN, TRAPPC3L, TGFB2, CIDEA, BIRC3, AFM, ODAPH, POSTN, SYCP3, GIPC2, IL23R, HEXA, LAMP5, MIPOL1, MBP, PIWIL3, SERPINA4, MYL1, SDR9C7, NUDT10, NLRP13, CYP4F2, ATP11B, FBXO40, MGST1, SGCG, SDCBP, FSCB, RNF215, YPEL2, OXGR1, KLF6, TMEM108, CHI3L2, RGS9, EIF5, PLGLB1, TDRD10, PCDH11Y, BEND5, MUC5AC, PTPRE, CRABP2, ATAD3B, ITK, QRSL1, JUN, RYBP, KRTDAP, FPGS, ABCA1, LDHAL6A
